Paper: PMC6848179 (part 2 of 2)
Source: Rummagene, which extracts columns of genes from supplementary tables. Genes are given as human symbols even where the study used another organism, and not in the table's order.

Column: 41398_2019_642_MOESM5_ESM.xlsx-FControl_overlap-GenBank_Gene_Symbol_-_human_HUGO_HGNC_Entrez_Gene_A2
Caption: S5. We next compared DEGs in males with MDD to male-female human DEGs (Table **S4**)  Supplemental Table 4
Genes (1423): TFR2, TTBK1, IKZF5, BCKDK, NDUFB9, CRIP2, ZBTB41, TBC1D15, ZNF367, THAP2, ALS2CL, STX1A, BAG6, PRSS16, MGAT5B, AGPAT4, DENND4B, POLR2I, H2BC12, CCM2, MIS12, BICDL2, LIPT1, UTY, CRY1, UBL3, RPLP2, H2BC15, MPG, DPF1, MED24, ATXN7L3, SSR1, HAUS8, CPLANE2, PEX26, GPS1, HSF4, SFT2D1, PSMD4, ENTPD5, MIGA2, ZNF24, DORIP1, AMDHD2, MATK, PPARG, ERGIC2, DICER1, NANOS3, SHC2, RTL8C, HEATR1, GPR162, ERMP1, STMP1, GALNT1, LPAR3, EVI5L, RNF170, PDE4C, RPS26, NMD3, ZNF680, TGIF2, MAST2, ZFP69, ZC3H12C, FSD1, SVBP, IL6ST, UFL1, DPY19L3, AP1B1, PSMB7, HMBOX1, INO80D, ARL13B, SMC3, TTLL12, FXYD7, MID1, P4HA1, SMS, TEAD1, RHOQ, ADAMTS10, TET1, TCEAL6, FAM89B, SIN3B, FBXO44, AGRN, CNOT6, SMURF2, ARHGEF25, PTHLH, HABP4, RPL6, WDR13, TASOR, FRS3, ERCC4, TAS2R7, ZNF253, PALLD, ARID2, PHIP, TOP1MT, FGD5, RASGRF2, RHBDL1, HS6ST1, SCYL1, PITPNM3, DUSP23, KTN1, RPS6KA5, STUB1, CHRD, CHRNE, NOS3, WASHC5, DNAJC5, TIMM10, STARD10, LEAP2, TMEM47, GABARAPL1, C18orf54, NAA38, SSR3, TSLIG3C, TUG1, CLCC1, DPY19L4, SPATC1L, SMIM15, TBC1D8, TMEM106B, RDH11, MITF, HMGA1, LRSAM1, NFIA, PLPP7, TGFA, ESF1, ZNF638, KCTD17, CDCA5, VIRMA, ATP5MF, DEAF1, CEP78, LSM4, TRMT112, NDUFB10, HACD2, CNGB1, RAB31, BBOX1, PPP1R35, PHYHIP, AP2A2, NHSL3, ADAMTSL2, CNOT1, RPL35, GRAMD1C, ZMAT1, ANKAR, CA11, ZNF358, RAB21, ANKRD24, CLUH, MTCL1, ZNRD2, RO60, STAM2, MBOAT2, CDC37, CHMP4B, MYL6B, HAUS6, YIPF6, KLHDC1, TMED5, RNF157, SLC11A2, AXIN1, FRS2, ZNF865, MEIS1, ZNF81, DTX1, MLXIPL, ABCD3, UBR5, ST6GALNAC6, C17orf107, NAPA, SOD1, COX8A, PSTK, CEP170B, RIMOC1, RAP1GAP2, ATL3, EFEMP1, FBXL4, GALNT14, RUFY2, SLC41A3, IGSF21, CHMP6, CLTA, ARHGDIG, PPP6R2, RPL32, LASP1, GAK, SAMD8, ASAH1, FAR1, ZFX, MYPOP, UBXN7, FUT9, BRK1, THAP4, COL23A1, MAP3K10, SAR1B, FBXO27, RIMS3, C3orf70, CSNK1E, CNIH2, GPM6B, CYP7B1, TLE5, LAMB3, DMRTA1, ABCG1, KCNQ2, GAS2L1, TMEM41B, UBXN4, NICOL1, NEXN, PAWR, DLX6, WASHC4, LRAT, TBC1D1, RITA1, CCKBR, NR3C2, TOMM22, CKLF, B4GALT2, PPFIA3, POT1, ZBED5, SYT5, BSCL2, KCNAB2, ENAH, MISFA, ABLIM3, FKBP8, LRFN4, ZNF84, CEND1, NEUROD2, SMCHD1, TMEM132D, MAPK8IP2, CHCHD10, MT3, FBXL16, PRKAA1, RIF1, NPM2, NACC1, EMX1, BEX3, MAD1L1, ASB4, BCHE, EQTN, MAST3, TBC1D12, ZDHHC8, MAST1, ANKRD28, PPP2R5A, DAGLA, PSME3, HSD17B6, EXOC3, ANKRD13D, FBXO41, MRPS17, CES2, BMAL2, OPRD1, SH2D3C, BEAN1, MGAT4B, ELOB, GAPDH, CACNA1A, SEMA6D, PDF, NME1, DNAJC3, BBLN, ZNF697, NUDT14, TAF6, EVL, RAB26, PRRC2A, XPO4, HMMR, TMEM33, ZNF480, ATOSA, KIF2A, TNPO1, FBXO3, NEK1, TUBA4A, TM2D1, YAP1, DDN, DACT3, FGD4, TTPA, ANAPC15, ZNF655, NT5C2, PPL, ASPDH, TWF2, ST8SIA1, VAV2, SGCD, CPNE7, WTIP, ARSB, MRPS12, ZNF175, VPS28, MAPK8IP3, PMP2, PRPF40A, MYO6, RNF41, INTU, PLRG1, DDR2, CPB1, DDX41, UBL5, TBKBP1, UBE2S, YPEL4, R3HDM4, NEURL4, ADCYAP1, MAZ, LBR, GADD45GIP1, LMAN1, UBL4A, INAFM1, GLRX, ZNF280D, NEURL1, LY6H, BNIP2, ARF5, RAP1B, RASL10A, SRGAP1, BMPR1B, SFT2D2, STYX, MAGOHB, BASP1, CUX2, ZNF624, SNCB, BBS10, SPTBN4, SOCS4, ADCY6, YWHAH, LIMD2, ABR, TPR, JPH3, ZFPM1, TOX4, ZNF528, RNF208, LRRC58, PITPNM1, ABLIM1, SACK1H, PLCH2, COXFA4, LDLRAD3, CACTIN, POU2F1, EPHB6, ITM2B, MRPS11, ZNF521, TSPAN12, COX5A, PPARD, TRIM13, TOR1AIP1, FOXO1, CBX6, ST3GAL2, CUEDC2, PTGIS, ALKBH5, MAP3K12, TSR3, LAGE3, APRT, TUSC2, MAPK11, C12orf43, MTCH1, PRXL2B, TSPOAP1, IGSF9B, ARRB2, KLK5, ATP6V1G2, TMEM9B, DUSP3, INSR, GOLGA7B, NOXRED1, CCDC34, PPP1R26, CCNL1, METTL4, TTC9B, RIMS4, RPL14, FKBP1A, PRELID1, RIT1, FBXO30, PIN1, METTL26, SERTM1, ZNF518A, PKD1, TMEM41A, NT5C3B, PARD6A, GPC1, CCPG1, SREK1, MON1A, TRIR, BTBD6, MEIS3, NHP2, EDF1, ASPH, NMRAL1, KIF3C, KLHDC3, MIER3, SLC22A10, EBLN2, SUPT5H, TTN, RBM41, MYL12B, FMNL1, GRIPAP1, NDUFB8, BTNL9, DLGAP3, ANKRD37, RAB11FIP3, FAM76B, ASB2, RNF187, TUSC1, KMO, MAP1LC3A, STIM2, MEGF9, GPAA1, FBXO7, GDAP1L1, KCTD7, ILRUN, SPC25, PLEKHG5, FBLN2, NAA25, PLEKHM2, DGKZ, STK25, HAT1, ZMPSTE24, ATP6V0A2, LTN1, SMARCD3, RPRML, TKFC, CCAR1, MYRIP, TMEM50A, CDK16, PLA2G7, SYPL1, RMDN1, TLCD5, ZNF124, MRPL55, GRAMD4, STMN3, DGCR6L, RABL6, RIC8A, KIFC2, USF2, CBR4, ITGA6, MAFG, RPS6KA4, CRYBB1, INCENP, HBP1, CAMTA2, GSK3A, ABCB7, PA2G4, LEPROTL1, PRDM11, SCAF1, TUBG2, CAMKMT, PTAR1, BCL7B, CYB5R4, MBIP, TMEM240, HLTF, SPX, BABAM1, SGSM3, CEP85L, CNOT6L, TAF10, RHEBL1, PCMTD2, SPTBN2, ZNF260, ZDHHC2, NDUFB4, TMSB10, CCDC124, GPSM2, HCFC1R1, BSN, PDE11A, SGO2, RALA, RRM1, AGPAT2, MPND, CEP97, ATP5ME, SH3BGRL3, N4BP2L2, FFAR4, PHF10, ZIC2, ASPHD1, DPH6, NTNG2, ACO2, GABRG1, AGO4, PDXP, MTA3, NFE2L2, TAS2R31, ZBTB5, CCK, NHLRC2, KLF16, SH3GLB1, RPS15, NDUFA2, PRDX5, FBXW5, CORO1A, PPP6R1, CTXN1, BSDC1, SSBP4, CDK6, KCNK12, ARPC5L, NAE1, CTBS, PCDHB15, POP7, LAMTOR4, SASS6, SUMO3, LACTB2, SCARF2, PSMD8, CLTB, FZD9, OTUB1, SLX4, SYNPO, TPGS1, PPM1F, SERP2, DCTN3, VEGFA, CHST1, PRRX1, GNG3, TMED7, SLC38A1, RPL15, SENP7, H1-10, TPM1, SSPN, CER1, CACNB3, SBF1, MEF2D, ZMYM1, RNPS1, STK40, PALS1, PPIG, TESC, EIF3K, TTR, ERCC2, ZCCHC8, EGFR, CLK1, IL12A, SPIN2A, EPS8, RPL26, RPS28, MAPK3, USP47, SLC39A6, DCAF11, BTBD2, COX6A1, ADAM10, POLR2E, NDUFA8, UEVLD, RPL39L, CBX5, RNF113A, VPS9D1, YES1, INSYN1, TMEM260, C19orf47, EXOC7, RHOBTB2, ALYREF, FAM217B, CYLD, PLD3, ZNF48, RBFOX3, CAMSAP3, SREBF2, GFUS, ZNF292, SHANK3, NF2, THAP5, SLC7A11, TCOF1, CPT1C, NDUFA13, PAG1, DLGAP4, IL17RD, SLC25A23, ZNF678, RPAIN, AGBL3, PNCK, RAB40C, GABARAP, YPEL3, RFTN2, DENND6A, RPS7, LRIG2, NISCH, UBA6, HRH3, ATP13A5, TMEM151B, EDNRB, NBEAL1, MAPK8IP1, MBD3, SCD5, ZNF207, DMTN, ZNF469, PCGF5, ZSWIM6, PCBD2, MIB2, CTBP1, LMTK3, DENND6B, LTAP1, NRGN, MATCAP1, GLIS1, ERI1, KDM3A, GOLM2, MAP3K7, ZBTB1, PNKD, ZPR1, AIP, SNRPD2, PCSK1N, CD38, ZIC3, ASB3, PRDM8, ZNF628, PIGF, BAIAP2L2, CHTF8, EXTL1, STT3A, GABPA, CBX7, MED10, OAZ1, PPP1R37, LYPLA2, ITGAV, TGFBR3L, CTNNBIP1, LRP3, MAP1S, SNU13, EXOSC5, BAP1, ZIC5, GRIK1, WBP2, GNAZ, IGFBP4, KIF5A, KLK7, ENSA, TMBIM6, NPL, LRMDA, SNX13, MRTO4, ETV4, COXFA4L2, CCDC88A, PRPF39, LPP, RALB, INMT, GALNT9, THOP1, AGO3, PIP5K1C, TCEAL5, GTF2F1, NT5E, TOM1L1, DCN, DCAF4L1, TIPIN, BROX, RUFY1, IMPDH1, NEDD1, MLF2, TAF1A, TXNL4A, OLFM2, PTPRZ1, SUPT20H, RICTOR, NCS1, LDB1, TRPA1, LPIN1, REXO1, SLC39A4, CHLSN, STAP2, ITPKA, LGR4, EPHB3, PPP1R11, EFHD2, ITGB8, PNMA8B, DTX3, ZFP14, CHMP1A, SLC14A1, GPX4, LMBRD1, CDK9, GOLGA4, SPMAP2, TPI1, HIBCH, GLDC, GRK2, PRKG2, COL26A1, ARPC2, UBE4A, NPDC1, EPN1, PNPLA7, IRX1, CLIP4, DDX3X, PPIA, CDH22, C12orf60, DDA1, BHMT, KCTD3, FKBP7, STAG2, ZIC4, RPL8, WIZ, STK32C, UBA3, GJB2, USP13, HDAC5, CHPT1, KCNH3, MPPED1, SEL1L, TULP3, KCNIP3, COG1, CDC34, APH1B, OTUD5, NR2F6, EEF2, PLSCR4, U2SURP, SNAP47, IL20RA, ZNF395, MCAT, KLF3, CCDC50, MIEN1, MAPK12, HMGXB4, ZNF28, KNDC1, ZNF225, SMC5, PTPDC1, CA7, GUK1, TFPT, METTL14, C2CD4C, ALCAM, DGKQ, NSMF, POC1B, ERCC6, MRPL41, DDX49, ASF1A, PFKL, TUBB6, FAM171A2, TARS3, CLPB, CPNE3, LRRK1, SLC35A5, MTM1, NHLRC3, ZBED6, PSD, TMEM132A, ZNF107, LCA5, ZHX1, PRSS12, CACNA1I, SEMA5A, MOB3B, SLC71A1, FMO5, DBX2, MEN1, TUBA1B, MCF2L, TMEM221, ASCC1, OSBPL9, AGL, TNFRSF11B, TRPM2, WDR83OS, UBL7, EFCAB14, NOP10, EEF1A2, DOK4, SSU72, EXO1, CDH4, MED13, CIZ1, GNA11, RERG, CRYBG3, ABCA1, SNPH, SBF2, CEP95, IMP4, MFAP3L, KLHL26, ZNF335, GPR137B, ATP7A, ZIC1, SMIM29, MRPL34, BEX1, KCNN1, PAQR8, PIK3CD, LRRC2, GPRIN1, CDK5R2, ADTRP, MLLT1, RPS6KL1, CABP1, SLC20A2, PCDHGB1, MICOS10, CITED2, MEA1, SPATS2L, SCAMP5, GRK6, PIK3C2A, TLCD3B, UNC13A, PGGT1B, TNK2, SPTBN1, MTF2, TMEM38B, MTAP, PIGA, COL4A2, TRNP1, SHISA5, ASPNAT, RTN4RL2, COPRS, TRPM8, PLEKHM3, PANX2, AGBL5, GALNTL5, SBK1, NELFB, ATP5F1D, TPM3, TCEAL2, LIMK1, NCBP1, THOC2, OGFRL1, RNF126, UBA52, ZNF430, CAPN7, PTGR2, TRDMT1, LCOR, REX1BD, NLRP1, CACNB1, SEC24A, ACVR2B, GPAM, SLC35A3, SESTD1, YIPF4, WDR86, SGSM2, CYGB, HGS, HSD17B12, GAN, MIF, AHCYL1, PPP6R3, TM9SF3, GXYLT1, DSEL, CCT6B, ZC3H7B, MINDY2, ECM1, PELI2, CAMK2A, ELOF1, OXSR1, BEGAIN, RUNDC3A, KIF17, TAS2R20, RBPJ, PTGES2, MLIP, KDM5C, AQP3, SP3, G6PD, E4F1, HAGH, PAXBP1, DLG4, PI4K2B, TAOK2, PLOD2, FBXL7, GPC5, MTERF1, FGF2, EXOSC6, SGCB, BMERB1, MZT2B, CALM3, DVL1, RPL36, IRAG2, ABHD8, MAP1A, COX6B1, MITD1, CAMK2N1, CASQ1, UQCR11, DYNLRB1, CCDC85B, NYAP1, ANKRD33B, AJM1, ADGRB1, EXT1, LRCH3, FERMT2, P2RY1, USP3, NSFL1C, CEPT1, ZNF684, UBE2M, STK17A, AP2S1, STAC2, ATP5MC1, CC2D1A, SNRPC, ILF2, KANK3, EPRS1, KIF1A, SLC25A22, UBE2H, CMTR2, RAB15, PITPNC1, LRRC42, CCNT1, FKTN, GAP43, BRSK1, SLC66A2, NPAS1, MANF, EMC2, PTCD3, RAB11FIP4, CAPN15, B4GALNT4, UBQLN4, SEMA6B, DAB2IP, RAB30, ZNF606, RHCG, BRSK2, TMEM50B, MGAT4C, TMEM220, ZNF654, MEGF10, PALM, CASKIN1, FIBIN, LZTS3, SCN4B, SH3GL1, CRNKL1, MSI2, NRG4, AP4E1, UBE2O, PPP1R3F, AP1S1, PPM1B, STXBP3, PDZD4, USP1, RPL10A, COX4I1, ALDOA, ELK1, SGCE, TGFB2, MRO, MLST8, HSD11B1L, BCL2, ZXDA, ODR4, KCNJ4, PNPT1, CD69, GPR75, ERP44, TAGLN3, DARS1, RNF217, TESK1, PREX2, SATB2, IQSEC2, AGAP3, ATP5PD, PACSIN1, TMC7, MKLN1, ZNF254, ANKRD39, AGPAT5, RHOBTB3, PRTFDC1, PPP2R1A, ARHGAP42, ZNF181, ADD3, MED16, FICD, SEC62, SGK3, FMN1, PSEN1, KATNB1, THAP12, PKIG, YDJC, ZFAND4, BFAR, TMEM168, CHRNA4, SPSB3, NAALADL2, SYTL2, VPS51, RBAK, RTN4R, IRX2, ZNF677, RPL7A, UQCR10, ATCAY, ECSIT, ACAP3, SCAND1, MMP24OS, PGAM5, PFDN6, SIRT1, BTBD7, SLN, MANEA, MYBL1, UBE2L3, UBXN6, FARSA, RBP4, PDZD8, ST6GALNAC3, ATP6V1D, NDUFA3, RBM12B, FBXL19, PRKG1, MROH1, ABHD3, CCDC77, STRN4, UQCRQ, SLC35D1, MEX3C, PPP1R9B, GALNT3, PIGN, XTBD1, KLF12, ACOT8, HES1, C11orf68, GIT1, ARL16, PPP1R16A, PIBF1, RUSC2, PON3, INTS1, NECAB3, LINGO1, MAB21L1, TBL1X, YWHAE, PPP1R12C, GLRX5, APBA2, NR2F1, SLC35F5, SPEG, VPS13C, RAPGEF6, SNX24, DMWD, NDUFS6, CHCHD6, ELOVL2, ZBTB45, ZNF605, SNX7, TEFM, KCNT1, LIN7B, UNC5A, INKA2, CLCN3, ZNF283, IQSEC1, SMAD5, BEX2, MICOS13, LASP1NB, TECPR1, INO80B, USP37, INTS2, PHC3, ELOVL5, ATG4C, ATP6V1F, JAM2, MAP3K2, SOS2, THOC1, NAP1L4, FAM163B, GRP, RCOR2, CKB, NGRN, SUCO, CD164, TMC1, AR, CPSF1, MPZL1, JPH4, RGPD8, SLC17A7, INPP5J, KIF21B, ELMOD2, ZBTB14, CSNK1G2, CCDC177, GNG12, GK5, SLC38A9, POLR2L, ENDOG, LIFR, ZNF652, UBR2, LIMS1, TMEM170A, KIAA1958, HSF1, MDM2, USP48, ABLIM2, DOC2A, RPS18, IRF2BP1, HPCAL4, CA10, KLHL28, PSMG3, STK3, POLK, HSPBP1, C1orf115, CHD5, ZNF445, LDAH, TWF1, DST, TP53BP2, MRPL39, FLT3, FIGN, NPAS3, IKZF2, TRAF6, LRP6, LRRC20, FAM32A, RTN2, FEM1C, PTMS, SNRNP25, ANTKMT, DOCK7, PIH1D1, SUMO1, DNPEP, PAK2, BNIP3, MBTD1, SYNJ2BP, ZFP36L1, ZNF644, RGS11, LMO4, MIER1, POU3F2, SLC25A48, HPCAL1, NDUFB7, TCEA2, SEC11C, INTS13, ZBTB34, MYBBP1A, ZFP36L2, ZNF37A, NDUFS8, MRPL19, ZBTB26, RFX4, TMEM160, FBXL18, IL27RA

Column: 41398_2019_642_MOESM3_ESM.xlsx-MCUS_overlap-Symbol
Caption: male and female CUS-DEGs (601 up- and 340 downregulated; Fig. S1C, lower panel, Table **S2**)  Supplemental Table 2
Genes (864): LDHA, ACCS, TMEM229A, LRRC58, TP53INP2, MOB3C, UBE2O, NDUFS3, SLC12A9, ZDHHC24, MAP7, SMAD7, U2AF2, C5AR1, CRIPT, HK1, B3GLCT, ELOVL2, LYRM4, EMC3, SLC44A2, GSN, CDK6, HGS, ELAVL3, GPR84, SFXN1, LAMP2, UGCG, POLR3D, PPFIBP1, DAB2, SMCO3, ARC, CD47, MAP7D1, PCSK6, ATL3, SHANK3, MAN2A2, PAPOLA, TBC1D19, ERBB3, UQCC4, TMEM9B, TMEM234, PSME2, DPY19L3, SPPL2A, MED20, SLC25A35, TMCO1, CHMP5, PIGL, TAGAP, SEC22B, ABCB1, MAPK9, BACH2, AP2A1, FBXL16, RAC1, MID1IP1, SUZ12, ALG10, HSPA8, PGAM1, MBLAC2, BTD, AGAP1, SSB, BRD9, RAB11FIP4, ISCA2, AGPAT1, ROGDI, ORAI1, PLCL1, NSL1, PTP4A2, FGF11, APOE, CHCHD3, POLR2A, CCDC9, PAG1, HSD17B7, PRELP, ACIN1, KCNK1, TRIM25, RPL10A, CLTB, SSR3, HIP1R, ACTG1, INSYN1, TECR, UBE2R2, SLC7A11, CEBPG, UBE2B, CMIP, AKAP12, SLC15A2, ZNF266, ZFPM2, CMKLR1, SLC38A9, GOLPH3, SETD6, FBXW2, ATP5MC3, RSRC1, EXOSC8, NCOA4, HAPLN2, HSP90AB1, YTHDC1, NDRG2, BOD1, FDPS, ZNF329, GOT1, BMPR1A, RALGPS1, COX7A2L, IL17RA, MYRF, SOX12, DPAGT1, JAM2, YIPF5, ORAI3, KDM6A, TCEAL1, SLC14A1, KIZ, CDH20, KCMF1, APBB1, ZNF563, SUPT16H, TUBB4A, RPSA, YIPF6, DNAJC8, UBL3, RPL37A, TTBK1, UPF3B, S1PR1, SLC35B2, SAFB2, NFIA, UPF3A, ZNF442, ADHFE1, RAB2A, SQSTM1, UPF2, HIF3A, SORBS3, TLE5, FADS1, MAPK1IP1L, PRKDC, EPN1, ALG2, APBA2, PIK3R2, STXBP4, DPYD, CRAT, SLC7A2, GJB6, NID1, VTI1B, NHERF1, COX6A1, PAICS, ZBTB20, FOXO1, JAKMIP3, PPP1R37, MAPK8IP1, TOP1, NTRK2, RTN3, LRIG2, KDM4A, MAT2A, NKD1, ATOSB, NOVA1, LACC1, RPS6KA3, SLC6A1, CELF2, EIF4G1, RFK, CBLB, RAB6B, RTN1, RNF182, PIGQ, RASGRP1, GOLGA2, CYC1, STMN1, NFE2L2, TIMM17A, FRRS1, AHDC1, RGS2, KCTD3, RNH1, ZYG11B, TLR1, NSMCE4A, TRIM14, MSMO1, GCA, UBTF, ALG11, CBFB, CZIB, JTB, SPRED3, PRDX6, SKP1, NR2E1, GSK3B, RIMOC1, LHFPL2, SRSF2, LGI1, ADCY5, ANTKMT, ARID1B, ZCCHC2, PLAGL2, LRTM2, TUBA4A, MOSPD3, PABPN1, LSS, SH3TC2, PLP1, PPP1R15A, ABCF1, KHDC4, SCAMP2, IDH3G, APOBEC3B, RPS21, TSPAN7, PEBP1, DRP2, AGPAT5, GOLIM4, FHIP2B, SDHC, CTDNEP1, SUN2, ST13, PHLDB1, TLR7, CD53, UBN2, GSTM5, ATAT1, TRAPPC1, SQLE, LZTS3, DNAJB12, PDIA4, PHGDH, CISD1, SUPT4H1, KCNN3, MARF1, LCLAT1, PON2, SORCS1, SCHIP1, TAOK2, ZNF277, PMP22, ALG8, C3orf18, SLC4A2, SV2A, UBL7, SLC11A2, PIGR, LGALS8, GPR108, TRIM9, EGR1, SERPINH1, SAR1B, PNP, HNRNPF, ATF2, NRXN2, USP2, PPARGC1A, CEP20, GANAB, CLDN11, MRPS7, ABHD17C, BMPR2, PORCN, DIP2B, TP53, TUBA1B, ZBTB34, TET1, ATL2, PMVK, PDE7A, RAB24, JUND, LETMD1, MAX, PIGS, ANXA5, SLU7, SLC25A3, OGDHL, DENND6A, TMEM230, NCOR2, GRN, NUP155, SLC25A37, HSD17B12, NWD1, SPOCK3, ATP1B1, RAE1, RNF10, KDR, SMURF2, LPP, HSP90AA1, MSL1, TMEM38A, PSMB9, FEZ1, DAZAP2, TST, TIMM8A, OCLN, CTCFL, ARL6IP1, YPEL5, RAB11FIP1, RAD1, CMTM5, SF3B2, SPC24, ATN1, LTN1, PLGRKT, ZNF280C, RALY, ADCYAP1R1, FILIP1, LAMB2, HLA-A, GDPD2, ANO4, SH3BGRL, ORC3, LAPTM5, THAP3, AP2M1, NPHS1, NR1D1, AAK1, NUB1, CNOT8, DLAT, SEC62, TLR3, KHDRBS3, CFL2, COTL1, GRB14, CTR9, ATXN7L3B, ACP1, FXN, TCIRG1, KIF1C, SBF1, QTMAN, ARHGEF10L, FLYWCH1, RNF38, GNAS, BNIP2, LIMS1, LY6E, TMEM144, GPR155, G6PC3, UBFD1, TNFRSF21, THRA, SCARB2, MYADM, SLC39A13, ST6GALNAC5, PHKA1, KCTD20, TAB2, ABI2, RNF150, CCL3L3, BCL2, LEPROTL1, CHD3, TPP1, SPARC, HEY1, MTCL1, AP3S2, EDNRA, RNF5, RNF7, XPC, TYROBP, MBTD1, DESI2, NSDHL, WDR37, SHC1, TMEM263, SERINC3, LGALS3BP, RABL6, CD82, MEGF11, PDHB, HS2ST1, ATP6V0B, IDS, SDF2, FBXO32, THRSP, CCDC9B, TRMT61A, RDX, CACNG7, ARIH1, OSGIN2, ATP1B2, EOGT, DRC4, CAPNS1, TXNDC17, TSN, DEGS1, IFITM3, PBX1, MAP1A, RAP2A, DCLK1, CNOT12, MINK1, CXorf38, TMC7, NUMA1, DGKI, ZDHHC9, MFAP3, LHX2, RAB7A, DCAF8, TNRC18, ABCD1, LRPAP1, RFX3, SSBP1, PRPF6, GATAD2B, TNKS2, CACYBP, PPP2CA, PHKB, CNEP1R1, HAPSTR1, CSRNP2, ZNRF3, CERS5, QTRT1, SCRN1, SLC26A11, PIGM, ELAPOR2, FBLIM1, GKAP1, SUPT7L, EIF4EBP2, SLC7A14, BTG1, BCORL1, APP, UBA5, DOCK6, HIGD2A, CDK10, OS9, LOXL2, CCDC124, MAPK14, CASD1, LRRC3, CHD4, CD38, L2HGDH, RNASEK, CCDC91, PTBP3, LYPD6, NELFA, DDIT4L, ERAL1, STRBP, CDO1, PROCR, PLEKHG3, SLC6A11, HDAC11, SOX10, LCAT, ALG3, MIMS1, TCF4, CTDSPL, NEO1, MYO18A, SMIM14, CCND1, AHNAK, CD81, YWHAZ, UNC45A, TMEM68, FKBP1A, NDRG1, CADM2, DCTN4, DRAM2, OGFRL1, RBM15B, SARNP, NTSR2, TMEM50A, OTUD6B, CADM4, C11orf58, SMPDL3A, ADAP2, CYTH1, SAFB, ETV1, ALDH5A1, NAA35, SLC25A23, TLR9, HHIP, ATF1, OGFR, SLC31A2, ENAH, DMXL1, ARHGEF6, PPP6R1, FAM222B, BAALC, AP3D1, WFS1, IRF2BP2, POT1, ACOT7, CUTA, MLLT3, TAL1, TMEM170B, PIAS1, SLC38A6, CPNE3, CYP4F3, CTNNBL1, LIAS, HDGF, ZBTB44, RPS28, SAMD1, CMPK1, CLIP2, SEC61A2, AMER2, DGAT1, BRAF, B4GALT1, ZNF488, APCDD1, MPI, IDH2, IMPDH1, WDR83OS, CHMP4B, ZSCAN26, STK17B, SUDS3, RPL35A, CRKL, PDK2, TMEM37, GPR37L1, KLHL20, LYZ, TMEM131, LCP2, TTC9C, FBXO22, SIKE1, RAD21, SDHD, PRR5, TBC1D10B, MYH9, SAT1, GEMIN8, AP1S3, CELF4, RORB, ACADL, PTTG1, PLEC, EGR2, PFAS, NCOA7, EIF5, PRRG1, KLC1, KIAA0513, UBXN1, BRK1, RAB3GAP1, PRKCSH, DIO2, PPP1R9B, ADAP1, POU2F1, TSC22D3, SDCBP, NLK, NOP14, GNA13, RNF40, CRYBB1, TYRO3, TSC22D2, TUBA1A, DDRGK1, ACVRL1, NDUFB5, ATXN7, MAG, RASGRF1, TLCD4, DUSP11, PPIG, FJX1, SOD1, NPC1, LY96, ITPR3, CYBRD1, EFNB3, ADAMTS4, SLC1A4, C5orf34, DPH5, SELENBP1, KBTBD3, CS, KCTD18, SLITRK2, PHC3, PSMD4, NRAS, COBL, NRDE2, TMEM64, CCDC8, IER3, DDX23, PSAT1, RPL7, RNF145, RNF170, RAPH1, DDAH1, FGD6, GYG1, N4BP1, CTDSP2, PANK1, RPL18, ENDOD1, NFATC3, TLCD1, LIN7C, MGAT4A, ADAMTS13, ATP10A, KLF7, VAMP3, UACA, TGS1, API5, FBXL20, SRCIN1, ZMAT3, TNIP1, TMEM65, PSTPIP2, NCAN, RPS25, CDK11A, HLF, MTX3, ALAS1, GNB2, SHISA5, ELOVL5, H1-2, RAVER1, LDB1, CASP1, RPL15, RAB36, SLC41A1, ZFP36, TRAPPC3, PAPSS2, CEP250, NUDC, DUSP1, WNK3, GLTP, COX16, PLBD2, FGD5, EEF1A2, BCL6, IKZF1, PIGU, GAPDH, OTUD7A, TXLNA, CALR, UBE2J1, GPR37, MOBP, PTGS1, TYR, DYNC1LI1, PSMB5, PTCHD4, ZFPM1, NRROS, YBX1, GIGYF1, GCSH, WBP11, IGSF11, RPS15A, MED14, RFX7, SFPQ, ABCG4, ARHGEF2, CBX5, ATAD1, DCTN1, PIP4K2A, CMAS, CDC37, RASGRP3, MAN2B1, DENND11, PGRMC1, ADI1, DMD, RAP2C, XPO7, ALDH2, FXR2, RPL27, EIF3B, PACS1, POGZ, CFDP1, AP1G1, TRIB1, SNX12, ATP6V1G2, KLHDC10, TMEM39A, E4F1, TMTC3, GNG10, YTHDF3, CD180, SLC30A10, TPRKB, TEAD1, GDI1, RAP1A, FMO1, SLCO1C1, MPC2, RASSF8, PDCL, AKAP8L, ARMC10, AGL, RPL41, JUNB, C1orf115, HSBP1, GMPPA, SLC29A3, AAMP, HADHB, ZNF777, KLF3, XPR1, ZCCHC9, ATP13A4, FCGR1A, MAD1L1, PPP1R14A, ZNF408, ENY2, B4GALT6, ATP6AP1, SMPD2, SMIM7, PSIP1, EIF2S1, ZNF536, DHRS1, UBASH3B, EFTUD2

Column: 41398_2019_642_MOESM4_ESM.xlsx-Sheet1-Symbol
Caption: in CUS males, while only 82 differed in the opposite direction (Fig. 5a, Table **S3**)  Supplemental Table 3
Genes (415): MAD2L2, ABCG4, TSC22D3, ZFP36L1, SAT1, IER3, IGSF3, PRCP, MSMO1, GDPD2, AMOTL2, PSMC5, CCDC9B, NDUFB9, TAF13, RPL10A, GBA1, NID1, LACC1, IGSF11, NKAIN4, ZDHHC9, RPS13, ATL2, RPS12, LY96, RNASE4, PAFAH2, TSN, RPS21, GNG5, CALR, TAL1, TEAD1, HPN, FCER1G, GNG10, INTU, METTL25, DMAC2L, GANAB, XYLT1, EGR1, POLR2K, RNASEK, CGNL1, PRR5, ZNF22, TPPP, GMFB, COXFA4, NDUFB5, PROCR, STMN4, MPC2, DUSP18, RGS2, TIMM8A, DYNLRB1, SLC35B2, GOLPH3, EGR2, H2BC11, KBTBD3, RPL36AL, CERS6, ACTR10, PIK3CB, F11R, HCAR2, CBR1, FRS2, SLC14A1, ATP10A, ST13, IKZF1, ALG11, RAB2A, GOLGA2, TRAPPC1, PTGS1, CMIP, ASB8, TUBA4A, SERINC3, APAF1, METTL18, RPL27, C1QB, PGLYRP1, PRKAA2, NDP, SCOC, POU2F2, RAB24, DAPP1, SNX18, LYZ, DOCK5, LYRM7, MAP7D1, SOD1, MRPL4, BBS1, DYNLT2B, GUCY2D, EIF2S1, DPAGT1, NCKAP5, PIK3CG, HES5, PFAS, ERAL1, ATP2A3, RNH1, TLCD3A, PHYHD1, ULK2, API5, ISYNA1, RBM43, MRPL17, PMEPA1, LRRC14, ACADL, MRPL57, DAB2, DNM3, TTC7B, LAPTM4A, RNF182, HR, SUN2, MRPS7, TBCA, GALNT6, FCGR1A, PPP2CA, CRTC2, JOSD2, MFAP1, MOSPD1, TNIK, TYROBP, SIKE1, PMP22, POU3F2, CDK10, HMCN1, TIPRL, RPL9, LZTS3, PCNA, EFNB3, EIF4EBP2, PTTG1, SUZ12, PPP1R14A, PDIA4, LAMP2, TUBA1B, PMVK, YWHAZ, C3orf18, RNF150, SELENBP1, RPL37A, OCIAD2, IL1A, RAP1A, NDUFB3, EXOSC8, KLHDC10, GHITM, C1QC, NAA35, BOD1, DGKI, THRA, ZWILCH, GSTM5, CYP1B1, PTCHD4, CGGBP1, LAMTOR5, PSMB5, ORAI3, LYRM4, TBPL1, BNIP2, SQLE, SRSF2, TRIB1, YPEL5, MS4A6A, RPL35A, DIPK1C, OBI1, TMEM161A, CD164, ZBTB44, CCNDBP1, POT1, PLEC, BCL2, RAE1, MAN2B1, GSK3B, YARS2, CDH20, RTN4RL1, GSN, CDC26, C19orf12, TMEM50A, BEND3, BRI3BP, CHMP4B, LIMCH1, CACNG7, ZBTB2, ENPEP, KCNK1, CASP1, MAGT1, LIAS, GPD1L, ATP6AP1, PLAAT3, SLC6A11, CNOT12, SORBS3, FCRL1, ZNF277, NRROS, UBTF, TIE1, TLR4, PHAF1, BLNK, TMEM86A, RPL39, SLC11A2, SEC61G, SCUBE1, ARMC10, COTL1, ADCYAP1R1, EXOSC7, TTLL7, COL11A2, SRSF3, TCIRG1, SIGLEC9, UNC50, ACTA2, B4GALNT2, PSMG2, RPL10, AUTS2, NWD1, IMP4, DRP2, ZNF410, FBLIM1, TMEM147, TMBIM6, ITPRIPL1, B2M, MLXIPL, HLA-A, GEMIN8, TLR5, FHIP2B, FEZ1, MICOS10, CCDC88C, LANCL2, LY6E, LGALSL, SEMA6A, SLC7A7, SYNE2, GPX7, PLXNC1, TMEM37, MYRF, RASGRP1, DCTN3, APCDD1, MAN2A2, MRPL30, PEX7, TLR7, DOCK6, SLC35B3, SDCBP, UBE2D2, SLC30A10, HELZ2, SLC41A3, GCNT1, EOGT, ATP1B3, TMEM230, HSP90AB1, LAMB2, IL17RA, CCDC9, LAPTM5, LY86, FDX1, EMC3, C5AR1, PLEK, NADK, RUNX1, UBL7, SRCIN1, CKLF, RRAS, NAPB, CDIN1, SPARC, METTL23, SSB, SPTAN1, ABHD17C, DOCK1, GLTP, NR1D1, CLDN10, TM2D3, MAPT, RNF7, ZFP36, TPP1, KIF21A, BCL2L11, PXMP2, RPS29, PAM16, B3GLCT, STMN1, ANXA5, FAM222B, AGPAT1, CHCHD2, ORAI1, TUBA1A, FLYWCH1, U2AF2, ATOSB, HSP90AA1, LGI1, FKBP1A, XPC, ELAPOR2, SYVN1, TRIM25, GOLGA7, UQCC4, CCL3L3, CD53, MYCL, TST, GPR84, MAPK14, POLR2G, ARPC1B, CRAT, LHX2, CLDN5, FRRS1, RPS15A, TLR1, PIAS1, PTP4A2, GAB2, MTCL1, DUSP1, KDR, CASKIN2, MIEN1, ARPC5, CTSB, NHERF1, OSGIN2, ZFPM2, RPS18, CPM, C3AR1, SDHC, KDM4A, MYADM, PM20D2, NUP155, ATP5MC3, JUND, RFK, RPL41, MRPL37, DNAJB1, MAPRE1, RPS5, SLC16A7, C18orf32, SFPQ, BCORL1, ARL6IP1, SMTN, IFITM2, DAZAP2, HLA-DMA, ANK3
